Source: Rummagene, which extracts columns of genes from supplementary tables. Genes are given as human symbols even where the study used another organism, and not in the table's order.

Genes (143): TPST2, ABLIM1, FTH1, CHMP1B, RBP4, RPL32, DSTN, EEF1G, PATL2, CD8B, RPS5, RNF138, TUBA4A, RORA, KLRD1, AP3M2, ITM2A, TGFBR3, IL32, GZMK, CD55, FGR, FABP1, NFATC1, SELL, TNFSF9, KLF2, ARID5A, SARAF, BACH2, ITGB2, FGA, TTC16, GZMA, RGS10, TTR, PABPC1, PRF1, RNF19A, CD3E, C12orf75, CST7, NKG7, RPS13, RGS1, ALB, AMBP, YPEL5, APOA1, TTC38, RPS3A, S1PR5, FGFBP2, SRSF7, ZFP36L2, HP, LCK, PLAC8, PXN, PLEK, FCGR3A, ITGB1, CREM, AHSG, CCL5, NDFIP1, LEPROTL1, DCXR, EFHD2, ADRB2, WDR74, KLF3, FAAH2, ACTN1, FGB, VTN, RPS8, ASCL2, CD300A, IFNG, PTP4A1, LTB, S1PR1, CD2, FAM177A1, CD27, SH3BP5, CCR7, CX3CR1, FCRL6, TSHZ2, SPON2, CD69, LGALS1, CD320, CD3D, KLRG1, FLNA, ADGRG1, CD8A, DUSP2, LEF1, CD3G, EIF3E, PHLDB3, LDHB, PASK, LAIR2, ARRDC2, ORM1, TF, EVL, MYO1G, S100A4, HOPX, SATB1, RIPOR2, SCML1, APOH, BIN2, CRTAM, APOC3, CXCR4, ALG13, TBX21, CYP2E1, EEF1B2, SAMD3, EMP3, DUSP4, ZEB2, FGG, GPR183, MATK, APOA2, SC5D, LYPD3, RPL22, GNLY, GZMH, SESN3, C1orf21, MYO1F
Column: 12916_2026_5017_MOESM2_ESM.xlsx-Table_S4-Unnamed_18

Genes (143): SELENOK, BAG3, ICOS, STAT3, CCR7, NOSIP, NACA, RACK1, BTG1, AREG, PFDN5, FLT3LG, LEPROTL1, SERPINH1, GLIPR1, HSPD1, CXCR5, ZFAND2A, RGS1, GZMB, CHORDC1, HSP90AA1, HSPH1, TNFSF9, PDCD1, DCXR, TXK, ARMH1, LDHB, SELL, NAP1L1, EIF3E, CD7, SERINC5, GPR183, RHOH, TNFRSF9, CYCS, DNAJA4, TIGIT, HSPA6, DUSP4, HSPA1A, CREM, CCR4, CLEC2D, ANKRD12, GZMH, NOP53, HSPE1, PABPC1, ZFP36, TCF7, UQCRB, TMEM123, NR4A2, CD27, SC5D, CD8B, IL7R, JUN, PASK, SH3TC1, LEF1, FAAH2, NR3C1, LDLRAP1, EEF1B2, DNAJB1, PRRG4, IFNG, AP3M2, FOXP1, UBA52, ZNF331, OASL, SRSF7, HAVCR2, NELL2, CMTM8, NPM1, PPP1CB, FAM177A1, LAG3, CD8A, CD3D, HSPA1B, TRABD2A, BICDL1, RANBP2, CHMP1B, NKG7, EIF3L, SH3YL1, PGAP1, FKBP4, CXCL13, USP36, SCML1, GPCPD1, SRGN, FTH1, TTN, CCL5, EEF2, KLF2, LTB, CACYBP, RCAN3, C1orf162, RPL9, EZR, ACTN1, TSPYL2, JUNB, AIF1, SARAF, RGS10, CD28, SLC2A3, SMDT1, S100B, YPEL5, EEF1A1, HSPA8, FYB1, EIF3H, MYC, CD2, SPINT2, IER5L, TPT1, ITM2A, SOCS3, DOK2, RASGRP2, MAL, EIF1, DUSP2, CD55, WDR74, DONSON, ARID5A
Column: 12916_2026_5017_MOESM2_ESM.xlsx-Table_S4-Unnamed_19

Genes (134): ZFAND2A, SH2D2A, NR4A1, CD7, HSPA1A, CNOT6L, SRSF7, NKG7, LYST, HSPA8, DNAJA4, JUND, GPR183, NEU1, RGS2, CD3E, FTH1, HSP90AB1, HSP90AA1, VCAM1, RGCC, DUSP4, CCL5, CEMIP2, MCL1, CTLA4, STIP1, UBB, TIGIT, MRPL18, FOSB, KLF6, BICDL1, CD27, SAMSN1, DNAJB4, EZR, TSC22D3, BAG3, CD44, NFKBIZ, CRTAM, DNAJB1, HSPH1, ZFP36, PTGER4, IFNG, IER5, VIM, S100A11, PDCD1, LMNA, CD3G, GADD45B, METRNL, HSPA1B, BHLHE40, CXCR4, CACYBP, PLK3, TNFSF14, LAG3, DOK2, TUBB4B, CLEC2D, H3-3B, CXCL13, DUSP1, LEPROTL1, AHI1, JUNB, BTG1, IL7R, MYADM, DNAJA1, CST7, SERPINH1, CRIP1, CSRNP1, BTG2, ATF3, HSPD1, TNFSF9, DNAJB6, CDKN1A, HAVCR2, CD3D, SYTL3, EIF1, DEDD2, CXCR6, CD8A, CREM, TSPYL2, TNFAIP3, HSPA6, SOD1, FKBP4, CD8B, TNFRSF9, UBC, CD69, ITM2A, GZMB, AHSA1, NR4A2, DUSP2, ICOS, YPEL5, RNF19A, RGS1, RHOB, HSPE1, EGR1, TCP1, CKS2, PPP1R15A, ZFP36L2, FOS, ANKRD37, PDE4B, NFKBIA, PTPN22, JUN, SLC2A3, TNF, HSPB1, CHORDC1, ZNF331, SRGN, SERTAD1, TENT5C, CD2, ANXA1
Column: 12916_2026_5017_MOESM2_ESM.xlsx-Table_S4-Unnamed_20

Genes (133): CRIP1, G3BP2, STAT4, CXCL13, SATB1, CCR7, AHNAK, UBE2L6, IL32, MCL1, PDCD4, KLRG1, RGCC, TNFRSF4, EZR, EIF2AK2, CCL20, LDHA, IFI44, TNFAIP3, RORA, ANXA1, GNA15, PER1, IFI44L, TYMP, DDX60L, S100A10, JUND, IFI16, IL4I1, USP18, ARL4A, SP100, TOB1, PIM1, OASL, GPR171, HERC5, CMPK2, PLSCR1, AQP3, FAM177A1, IFIT3, CCR6, CD3D, TSC22D3, IFIT1, NCR3, ZFP36, TUBB4B, REL, TAGLN2, BHLHE40, CD69, LTB, RSAD2, SLC2A3, EPSTI1, CD8A, LGALS9, FOS, GPR183, TNFSF10, ISG20, HELZ2, MX2, CD44, MX1, IFI35, IFIT2, PBXIP1, CREM, S100A11, RNF213, LAP3, S1PR1, IFI27, RIGI, LGALS3, OAS1, PARP9, ISG15, SP110, SAMD9, PARP14, NT5C3A, CD55, PLP2, ARL4C, YPEL5, SAMD9L, ODF2L, SAMSN1, OAS2, IFI6, KLRB1, PLK3, STAT1, CSRNP1, SPOCK2, BST2, IRF7, SLC7A5, TUBA4A, CD3E, SLC4A10, MYADM, CXCR4, BTG1, PDE4B, GZMK, MYBL1, TGFB1, OAS3, FTH1, ZFP36L2, IL7R, TRIM22, DDX60, TIMP1, LMNA, DUSP2, LY6E, XAF1, CXCR6, GPR65, CDKN1A, ADAM19, VIM, PDE4D, KLF6, GBP1
Column: 12916_2026_5017_MOESM2_ESM.xlsx-Table_S4-Unnamed_21

Genes (143): CISH, RNF213, SAMD9L, PPP1R14B, IL7R, GAPDH, CYSTM1, ACTB, JUND, CXCR6, CXCL8, LAPTM5, ISG15, SARAF, LCP2, COTL1, CD40LG, EMD, DUSP2, SRGN, PFN1, ANXA5, KRT18, GGA2, NAA50, NFATC2, OASL, EZR, CREM, CMTM7, ACTG1, EIF2AK2, CD5, SLC7A5, FYN, TRAT1, CD82, IFIT1, FTH1, OAZ1, HLA-A, CD69, CD28, HLA-DRB5, IFIT3, SLC3A2, DNAJA1, DKK3, CTSD, LGALS3, CAPG, TRIM22, SOCS1, HSPE1, RSAD2, TRMO, CD52, FDCSP, CLDND1, ITM2C, SPOCK2, DEFB1, CLEC2D, RNF167, ANXA1, CMSS1, CLIC1, GZMA, FAM177A1, PPM1K, S100A4, CD2, XAF1, MLLT3, HERC5, IFI44L, AOAH, PPP1R16B, CTSC, SAMD9, CCR7, SP100, EPSTI1, GPR183, IL26, STAT1, RGS1, IL9R, VIM, YWHAQ, TPI1, PKM, GZMB, JUN, OAS3, CD44, IFNG, CST7, SH3BGRL3, CAP1, IFI6, ITGAE, S100A6, CCL20, HSPA1B, LTB, IL2RG, TGFB1, RBL2, ATP6V0C, RGCC, EVL, MX1, GZMK, DNAJB1, ATP5MJ, ISG20, LDHA, PLP2, CKLF, IFIT2, CTSH, GADD45G, GPR25, DPP4, EEIG1, CCR4, NEU1, S100A11, IFI44, CMC1, HSP90AA1, TMIGD2, TGIF1, TSPYL2, EOMES, SIT1, RBPJ, ALOX5AP, CD3D, HLA-B, LY6E, CAPZB
Column: 12916_2026_5017_MOESM2_ESM.xlsx-Table_S4-Unnamed_22

Genes (143): DUSP4, LAT, DEK, PPP1CA, CD27, SH2D1A, CORO1A, ICA1, GK, SNX9, NUCB2, TUBB, BTLA, RNASET2, CD38, CD74, CORO1B, HMGN2, RNF19A, CD4, DUT, LIME1, PASK, CD8A, ELMO1, SMC4, CLIC1, TNFSF8, CNN2, HLA-DMA, HMGB1, ARMH1, TPX2, TYMS, ARPC1B, PYCARD, KIF20B, HLA-DRB5, NINJ2, ITM2A, SOD1, TSHZ2, FKBP1A, CXCL13, FBLN7, NMB, PGM2L1, TNIK, CADM1, GIMAP5, GABARAP, TBC1D4, ZYX, PLEK, MYL6B, COTL1, TMPO, UCP2, CKS1B, PPP1R18, HMGB2, MAGEH1, GEM, TNFRSF4, RAN, IFNG, NR3C1, SESN1, IL6ST, TOP2A, PCLAF, PFN1, CD8B, ACTB, RNASEK, PSMB10, CD200, SMC2, ASPM, ACTG1, IDH2, CNIH1, ARID5B, H2AZ1, RAC2, LAG3, C12orf75, HLA-DRA, PTTG1, BBLN, MKI67, LIMD2, LRRC8D, LIMS1, CENPM, NUSAP1, ICOS, FKBP5, DENND2D, TOX, TIGIT, CHI3L2, CLSPN, TNFRSF9, GIMAP4, SMCO4, METTL8, TOX2, APOBEC3G, FAAH2, H2AZ2, PDCD1, WDR1, SRGN, NAP1L4, ARF5, FCMR, FABP5, GZMK, CAV1, CTLA4, TIAM1, CD3D, FYB1, PCNA, GAPDH, RRM2, SASH3, TUBA1B, STMN1, NME1-NME2, H2AX, UBE2S, H4C3, GZMB, FXYD2, CENPF, CDKN3, POLD4, RGS1, PTPRCAP, UBE2C, SESN3
Column: 12916_2026_5017_MOESM2_ESM.xlsx-Table_S4-Unnamed_23

Genes (96): S1PR5, LIMD2, TGFBR3, IL32, CD52, RTKN2, THEM4, MATK, IKZF2, TMSB10, GBP5, SELENOW, TTC38, SPON2, FOXP3, PXN, ATP5MC3, KLRG1, SKAP1, REX1BD, EMP3, NHERF1, TBX21, STAM, ATP5F1D, SELPLG, ITGB2, SELENOH, PAXX, IL2RA, C1orf21, S100A10, ITGB1, SASH3, SAMD3, TIGIT, ATP5MF, FCRL6, CORO1A, ATP5MK, FCGR3A, UCP2, ATP5F1A, S100A4, ELOB, KLRF1, LDHB, RIPOR2, MYO1G, LTB, PLAC8, TTN, SHMT2, CX3CR1, TPST2, ADGRG1, LEF1, TRAF3IP3, USP15, IL10RA, LGR6, SAMHD1, GSTK1, CCM2, GMFG, SYNE1, CORO1B, ATP5IF1, ATP5F1B, ATP5MC2, SELL, RASSF1, CD27, FCMR, PSMB10, PLEK, RCSD1, CDC25B, NCF4, APMAP, FXYD5, ATP5PB, FGFBP2, EVL, FYB1, TLE5, RACK1, H1-4, EPB41, FGR, S1PR4, LIME1, CCR4, EEF2, TRIR, PTGDR
Column: 12916_2026_5017_MOESM2_ESM.xlsx-Table_S4-Unnamed_24

Genes (64): KLRC4-KLRK1, CMTM6, MAST4, CCL20, NPIPB5, PELI1, LAG3, SLAMF1, KLRK1, SAT1, MAF, C1orf56, SYNGR2, IL2RA, PBXIP1, TBC1D4, CACYBP, KLRC4, PLCG2, NAMPT, FKBP1A, ZC2HC1A, IL1R1, ARID5B, NKTR, ARPC1B, UCP2, DDX17, SLAMF7, PIP4K2A, RESF1, IL32, NPIPB4, PVRIG, CD2, UGP2, NLRC5, HFE, GK, FAS, C6orf62, TNFRSF18, PIM2, PHTF2, ZNRF1, CCR4, FOXP3, HSPA1B, TNFRSF4, CTLA4, HSPA1A, IL1R2, TNFRSF1B, LGMN, BATF, CTSC, DNPH1, CCR6, TIFA, NPIPB3, GBP2, ZC3H12D, ADTRP, LIMS1
Column: 12916_2026_5017_MOESM2_ESM.xlsx-Table_S4-Unnamed_25

Genes (48): TNFRSF4, PHLDA1, CARD16, SYNGR2, DNPH1, TNFRSF9, CD27, SNX9, HPGD, LAIR2, FBLN7, PELI1, CTSC, MAGEH1, RBPJ, GK, LAYN, PMAIP1, RGS1, DUSP4, HTATIP2, CORO1B, ICOS, TNFRSF18, CCR8, RHBDD2, RTKN2, TBC1D4, IKZF2, ICA1, STING1, PKM, GBP2, ARID5B, BATF, UGP2, GLRX, STAM, IL2RA, SAT1, ENTPD1, SLAMF1, BTG3, FOXP3, ACP5, IL32, TIGIT, CTLA4
Column: 12916_2026_5017_MOESM2_ESM.xlsx-Table_S4-Unnamed_26

Genes (50): SAT1, NEU1, BTG2, HSPA8, NUDC, HSPB1, HSP90AB1, FKBP4, CD40LG, SOD2, KLF2, RHOB, CHORDC1, BCAS2, DNAJA4, ANKRD37, DEDD2, SERPINH1, HSPH1, DNAJB4, JUN, HSP90AA1, STIP1, UBB, MRPL18, AHSA1, BAG3, HSPA1A, EGR1, DNAJB6, ZFAND2A, HSPA6, HSPD1, DOK2, TCP1, SOD1, RGS2, HSPA1B, ATF3, GADD45B, NR4A1, NABP1, CACYBP, MXD1, DNAJB1, HSPE1, DNAJA1, ID3, IER5, PPP1R15A
Column: 12916_2026_5017_MOESM2_ESM.xlsx-Table_S4-Unnamed_27

Genes (50): H2AC13, FABP5, BIRC5, HMGB1, PTTG1, TOP2A, H2AZ1, CDK1, H2AC14, CENPF, CENPM, DUT, ASF1B, RANBP1, CDKN3, ACTG1, TMPO, UBE2C, PFN1, H1-5, TUBA1B, ASPM, TPI1, MKI67, STMN1, COTL1, ENO1, COX8A, DEK, RRM2, TYMS, SLC25A5, GAPDH, SMC4, CCNA2, H2AZ2, CKS1B, HMGB2, ACTB, PCLAF, H4C3, TK1, NUSAP1, TPX2, TUBB, CDT1, PKM, MCM7, PCNA, HMGN2
Column: 12916_2026_5017_MOESM2_ESM.xlsx-Table_S4-Unnamed_28

Genes (48): MATK, PRF1, GNPTAB, ZEB2, CLIC3, C12orf75, FCER1G, CD247, CYBA, FGFBP2, MYOM2, BIN2, IGFBP7, HOPX, FCGR3A, CTSW, S1PR5, TPST2, SPON2, KLRD1, FCRL6, GNLY, TBX21, TYROBP, PTGDS, CD300A, CST7, GZMB, TTC38, S100B, KLRF1, CX3CR1, ABHD17A, IFITM2, ADGRG1, PLEK, NKG7, LGALS1, C1orf21, EFHD2, FLNA, PRSS23, ITGB2, FGR, APMAP, MYO1F, GZMH, PLAC8
Column: 12916_2026_5017_MOESM2_ESM.xlsx-Table_S4-Unnamed_29

Genes (46): FLNA, SAMD3, PTMS, S1PR5, CD247, LYAR, MATK, GZMA, REL, CTSW, ALOX5AP, NCR3, ADRB2, MYBL1, IFNGR1, GZMK, CD160, ZBTB16, GABARAPL1, APMAP, CCL4, NKG7, DUSP2, GZMM, PLEK, KLRD1, CCL5, DTHD1, CEBPD, KLRG1, PRF1, LITAF, PBX4, HOPX, TYROBP, GNLY, KLRC1, CST7, HLA-B, MT-ND5, GZMH, HCST, KLRB1, SLC7A5, CD300A, GZMB
Column: 12916_2026_5017_MOESM2_ESM.xlsx-Table_S4-Unnamed_31

Genes (6): LEF1, KLF2, IL7R, CCR7, SELL, TCF7
Column: 12916_2026_5017_MOESM2_ESM.xlsx-Table_S5-Table_S5_Curated_gene_signatures_used_to_characterize_T_cells

Genes (8): GNLY, GZMB, GZMH, PRF1, FGFBP2, NKG7, GZMA, GZMK
Column: 12916_2026_5017_MOESM2_ESM.xlsx-Table_S5-Unnamed_1

Genes (6): CTLA4, HAVCR2, TIGIT, ENTPD1, LAG3, PDCD1
Column: 12916_2026_5017_MOESM2_ESM.xlsx-Table_S5-Unnamed_2

Genes (5): PCNA, TOP2A, BIRC5, MKI67, TYMS
Column: 12916_2026_5017_MOESM2_ESM.xlsx-Table_S5-Unnamed_3

Genes (6): ICOS, CD27, TNFRSF18, CD28, CD40LG, TNFRSF9
Column: 12916_2026_5017_MOESM2_ESM.xlsx-Table_S5-Unnamed_4

Genes (5): IL2RA, FOXP3, IKZF2, CTLA4, TIGIT
Column: 12916_2026_5017_MOESM2_ESM.xlsx-Table_S5-Unnamed_5

Genes (8): IFI16, RBPJ, ZNF683, PRDM1, DRAP1, TOX, EOMES, ETV1
Column: 12916_2026_5017_MOESM2_ESM.xlsx-Table_S5-Unnamed_7

Genes (137): ISCU, ERICH1, BATF3, SLC35F3, IRF1, IL15, CRIP1, HLA-DRB1, MAP1A, KDM2B, CST3, CD74, HLA-DQA1, RAB32, PLXNA4, XCR1, CD200, NCCRP1, KIF2A, CLIC3, VOPP1, CYP46A1, IRF8, CLEC9A, HLA-DQB1, MARCKSL1, CPNE3, KCNK10, HLA-DMB, NUB1, S100B, C1orf54, LY75, CTSZ, SLCO5A1, FGL2, LGALS2, PTPRS, HLA-DQA2, TRAF1, PPA1, SNX3, EBI3, CRYM, SPIB, TSPAN13, POGLUT1, GRSF1, AZIN2, CUX2, ADORA2A, SERPINF1, TUBA1C, GPX4, UBD, GPR157, GSTP1, PACSIN1, S100A10, NAP1L1, NIBAN3, SCT, CIB2, ITM2C, TMEM176A, FHIP1A, LYZ, TTC24, AOC1, SLAMF7, BIRC3, LAD1, TPM2, DNASE1L3, MPEG1, RASD1, NRP2, TXN, RGS10, SIAH2, HLA-DMA, SHTN1, ACHE, RGS7, RELB, RASSF4, WDFY4, RAB7B, SHD, CADM1, LRRC36, LAMP5, TVP23A, CCND1, TBC1D4, IDO1, COBLL1, SMPD3, ANKRD33B, PSD3, TMSB4X, PHEX, LILRA4, MGLL, IL7R, NAAA, PROC, HLA-DRA, ANXA6, CLEC4C, HLA-DPA1, CLNK, SCAMP5, RAB9A, LAMP3, DERL3, CXCR3, CPVL, LSP1, COL24A1, TSPAN33, C1orf162, HLA-DPB1, EPHB1, TACSTD2, FSCN1, RPS27L, ARHGAP10, PTCRA, COL26A1, MARCKS, DAPP1, CCL19, HLA-DRB5, NDE1, CCR7, PPT1
Column: 12916_2026_5017_MOESM2_ESM.xlsx-Table_S6-Table_S6_Top_50_marker_genes_for_Myeloid_cell_subsets_in_different_studies

Genes (142): CDKN3, MS4A6A, CKAP2L, CEBPD, AREG, MYEF2, ZNF366, NCKAP5, LGALS2, SDS, TUBB, ASF1B, UBE2C, CST3, CEP55, HMGB2, CDK1, NET1, HLA-DQA1, NUSAP1, PKMYT1, KNL1, SERPINF2, C1orf162, PAK3, CENPK, BIRC5, H2AZ1, HLA-DQA2, TAMALIN, FGL2, FCER1A, ASPM, DHFR, HLA-DRA, COTL1, GPAT3, RRM2, CENPF, SGK1, MCM7, GTSE1, SCN7A, LYZ, TOP2A, CIITA, PPA1, TYMS, MAD2L1, HLA-DRB1, SPC25, CD1C, AURKB, JAML, ATP1B3, SEPTIN3, DNASE1L3, CDCA3, CCND1, ARL4C, NCAPH, PLEKHG4B, HMGB1, CPVL, S100B, CDC20, VMO1, CSF2RA, C1orf54, ENPP1, H4C3, HLA-DQB1, HLA-DOB, PLD4, HLA-DPB1, MND1, MTUS2, KCND3, SAMHD1, CADM1, FBXO27, TMEM14A, GNAO1, HBEGF, HLA-DRB5, TK1, HLA-DPA1, RNASE6, NR4A3, ROBO1, UHRF1, BCL2L14, APBA1, INSIG1, THRB, CD74, HMMR, RAB7B, GPR183, HLA-DMB, XCR1, CDCA8, H2AZ2, PREX2, CLNK, PDE1C, ASB2, ANKRD20A1, CCNA2, CKS1B, TPX2, CD86, SLCO5A1, TUBA1B, TYMP, MAT2A, ENOX1, HMGN2, CTSH, DMD, STMN1, CENPM, ITGAX, DUT, DEK, PCLAF, HERPUD1, CCNB2, CD1E, DBN1, CLSPN, SNX22, CLEC9A, HLA-DMA, FCGR2B, BTLA, IFI30, MKI67, CLCN4, ZWINT, CLEC10A, DUSP4
Column: 12916_2026_5017_MOESM2_ESM.xlsx-Table_S6-Unnamed_1

Genes (138): DUSP5, CCSER1, FSCN1, BTLA, CLECL1, GPAT3, HLA-DQA1, HLA-DPB1, RAD51AP1, ENPP2, WDFY4, MZT2A, VAC14, HLA-DOB, CCND1, POGLUT1, P2RY6, CCL19, IDO1, CTSH, TAP1, PKIB, CLIC2, CD1E, PPT1, PLCD1, GSTP1, SEZ6L, EEF1B2, SIGLEC6, SPINT2, HLA-DQB2, CCR7, PTK2, GPR157, BIRC3, FKBP1B, PALLD, CLNK, RAB9A, ASB2, TACSTD2, GPR183, TRPC6, TSPAN2, HLA-DRA, TMEM14A, DNASE1L3, CD83, TMEM163, RGS1, CD74, NCCRP1, KIT, GGTA1, EGLN3, BASP1, NAAA, TMSB10, HLA-DQB1, TLR10, IRF8, AXL, TYMP, STON2, LGALS2, MGLL, HLA-DQA2, ZBTB46, KIF2A, FCGR2B, CSF2RA, ABCA6, CPVL, SNX3, CYB5R3, MARCKSL1, DBN1, EBI3, CYP2S1, ACTG1, ID2, PARM1, CLEC9A, AKAP6, C1orf21, AIM2, FBXO27, CACNA2D3, CPNE3, TUBA1C, MPEG1, CD1C, AFF3, HLA-DOA, GRSF1, ABCB4, NDRG2, NUB1, ALDH2, SHTN1, HLA-DPA1, CCL17, CAMK2D, PPA1, LAMP3, GPX4, CCL22, UCP2, DAPP1, RAB7B, LSP1, MRC1, CIITA, HLA-DRB1, RGS10, C1orf54, CD40, CLEC10A, CXCL9, FCER1A, PLD4, ASAP1, TXN, SYNGR2, ST18, GCSAM, CD72, RASSF4, CADM1, FLT3, PON2, RUBCNL, TMSB4X, XCR1, CD200R1, TNFAIP2, MARCKS
Column: 12916_2026_5017_MOESM2_ESM.xlsx-Table_S6-Unnamed_2

Genes (140): CTSW, LCK, CD74, PRF1, ZEB1, NET1, MARCKSL1, RGS10, TACSTD2, CCR7, SINHCAF, PLEKHG1, GSN, PALM2AKAP2, HLA-DPA1, SYNGR2, CD96, CD3E, CST7, MREG, CAPG, BIRC3, PPM1N, CLDN1, CD247, MAP3K14, HLA-DQA2, CCND1, KLRB1, MAP3K13, SHTN1, RAB7B, HPGDS, ENOX1, SLCO5A1, ZBTB46, FCER1A, CST3, CCL19, ADAM12, TUBA4A, TRAF1, CD3G, CD69, ANKRD33B, FSCN1, PTMS, HLA-DQA1, ETV3, NKG7, ETS1, IL32, DUSP5, IL22RA2, FCGBP, PTPRCAP, CCL5, C1QC, YWHAH, GZMM, IDO1, RORA, XCR1, CPNE3, C1orf54, NUB1, FBXO27, NMRK1, HLA-DQB1, HLA-DRB5, TBC1D4, WDFY4, CD40, CLNK, CD8A, POGLUT1, DBN1, CSF1R, SH2D2A, GZMH, HLA-DRB1, CLIC2, CKLF, GPR183, SPOCK2, USP53, CD207, TMEM14C, RFTN1, LTB, HLA-DPB1, PLEK2, DSC2, SERPINF1, MBOAT2, KLRD1, PPA1, FLT3, CD7, SH2D1A, IL18, CLEC9A, P2RY10, DUSP4, HLA-DQB2, GZMA, RAB9A, SNX3, CD1C, CADM1, MS4A6A, COXFA4L3, CD3D, BTN2A2, GZMK, BTLA, C1orf21, CD1E, CD1A, DNASE1L3, LST1, HLA-DMA, CD86, LAMP3, CTSH, NDRG2, SLC41A2, TMEM14A, ALOX5AP, S100B, HLA-DRA, FYN, CPVL, AIF1, AXL, PKIB, IRF4, HLA-DMB, SPI1, RUBCNL
Column: 12916_2026_5017_MOESM2_ESM.xlsx-Table_S6-Unnamed_3

Genes (139): SAMD4A, XYLT1, CD207, FXYD5, KDM1B, CX3CR1, PPP1R14A, RIN3, CLEC4A, CAT, WARS1, CCDC50, TOB1, CAVIN2, LST1, SH2D3C, TNFSF10, TCF7L2, HLA-DQA1, CD33, S100B, REL, ETV3, CFD, GAPT, SPIB, PAK1, CLEC12A, CDKN1C, SNAPC3, BID, RAB11FIP1, LILRA1, ENHO, PPA1, EEF1G, FAM110A, STK17B, CFP, EZR, SERPINB9, IGSF6, HLA-DQB1, HLA-DPA1, ACOT7, CD83, PTPN6, RGS19, METRNL, IL4I1, SIGLEC10, CLEC10A, CST3, HLA-DMB, TXN, GPR183, RPS4X, CHMP1B, SYNGR2, LIMD2, ITGAL, NEDD9, CD86, CASP1, CD74, ZNF703, GBP4, PILRA, AFF3, PTGDS, HERPUD1, LILRB2, CD1C, ABI3, EIF3L, NR4A1, IFITM2, LRRC25, SCLT1, PKIB, PSTPIP2, TMEM14C, LSP1, POU2F2, FGD2, HLA-DRA, NR4A3, ATF5, IL3RA, SECTM1, CARD16, NAAA, CNN2, ARL4C, GPR155, PPARGC1B, ADGRE3, HLA-DMA, NBPF26, CACNA2D3, IL18, COTL1, PLD4, TNFRSF1B, C1orf162, ICAM2, CD48, PLAC8, RNASE6, TAMALIN, LTB, LILRA4, AREG, IRF4, CORO1A, HLA-DQA2, GDI2, FAM117B, JAML, HLA-DRB5, SPI1, PRCP, CD300H, SAMHD1, HLA-DPB1, CYSLTR2, LY86, LGALS2, PLAGL2, IFI30, ZNF385A, MYL12A, IRF8, SOX4, LFNG, HLA-DRB1, GPBAR1, FCER1A, ULK2
Column: 12916_2026_5017_MOESM2_ESM.xlsx-Table_S6-Unnamed_4

Genes (146): MGAT1, TOP2A, C1QA, HLA-DRB5, NLRP12, FCGR2A, FBXL5, AREG, TUBA1B, A2M, C19orf38, BST1, CENPF, VSIG4, TYROBP, CPVL, INSIG1, SLCO2B1, CKS1B, PPP1R15A, NFAM1, HLA-DMB, SLC24A4, MSR1, HLA-DQA1, TNFAIP2, CD1C, SDS, RNF130, PLBD1, F5, SMARCD3, TUBB, PKIB, MPP7, FCGR3A, C3AR1, SLC40A1, CREB5, FCGR2B, AIF1, MSRB1, ARHGAP24, NCF1, C1QC, LYZ, C1QB, COTL1, MEFV, CLEC10A, UBE2C, IL17RA, IFI30, H4C3, LRRK2, PCLAF, YWHAH, HSPA1B, RAB27A, HMGB2, MS4A6A, CCL4L2, HLA-DRB1, HSPA1A, CTSS, CDA, CD68, HLA-DQA2, LPAR6, S100B, IGSF6, IER3, ATG16L2, FCER1A, CXCL8, ATF3, MICAL2, GLT1D1, FTL, CCL4, CAPG, PADI4, EGR1, RNF24, DGKG, VNN2, MKI67, CD163, CCL3L3, MS4A7, GPR34, CTSC, H2AZ1, NACC2, SGK1, NRG1, NHSL2, FCGBP, TYMS, IRS2, GPR183, CCL3, PELI2, PRAM1, DYSF, MEGF9, MRC1, RHOB, HLA-DPA1, CD1A, CTSD, ASGR2, CCDC69, CLEC4E, VSTM1, NPC2, GADD45B, HLA-DQB1, HLA-DRA, PLCB1, FCER1G, ITM2B, CD1E, S100A12, DUT, AGTRAP, METTL9, TK1, CSF3R, CYP1B1, TKT, PDK4, CD74, CSF1R, CST3, MAFB, DNAJB1, STMN1, HLA-DPB1, AP1S2, HMGN2, KIF13A, HLA-DMA, CTSH, CRISPLD2, JUN
Column: 12916_2026_5017_MOESM2_ESM.xlsx-Table_S6-Unnamed_5

Genes (144): CD3D, LTA4H, CTSS, PILRA, RETN, ZEB2, TCF7, BLVRB, CD247, CPA3, RHEX, CD96, KIT, GNG11, TC2N, OAZ1, LMNA, BCL11B, AQP9, ADCYAP1, LCN2, MPP1, PYHIN1, VWA5A, CD9, BACH2, CSTA, GRAP2, STXBP2, CD69, CAVIN2, MS4A2, PPBP, CLEC4E, TPSB2, SLC38A1, MS4A3, S100A8, PZP, TUBB1, PRKCQ, INPP4B, MAOB, PRF1, IKZF3, S100A12, NFKBIA, CD3G, VCAN, CMA1, ETS1, CD14, NKG7, SYNE1, CAMK4, TPSAB1, S100A4, ACSL1, IL7R, HPGD, THBS1, CD2, CAPG, SAMD3, SCML4, CFD, CTSG, C5AR1, CEBPB, SPACA9, AREG, THEMIS, CD68, CSF3R, S100A11, NCOA4, NCF2, KLF12, SKAP1, AGTRAP, PF4, RGS10, ASAH1, TKT, PRKCH, ARHGAP18, CD24, SH3BGRL3, CLU, HDC, FCN1, RAB27B, RASGRP1, IL32, APLP2, TYROBP, APOBEC3A, SOD2, SLC7A7, CLEC2D, FPR1, LAPTM4A, SLC18A2, SYNE2, ACSL4, GATA2, RGS13, SERPINA1, CD3E, GZMA, FOSB, RRAD, PTGS1, S100A9, LMO4, TSPO, LRP1, PSAP, IL33R, FTL, TREM1, RAB32, GNLY, ANKRD28, TGFBR3, CYBB, CSF1, HPGDS, AIF1, TXK, CD300E, MYBL1, S100A6, SLC11A1, LEF1, DEFA3, STAT4, LILRB2, KLRD1, TUBA1A, ITK, ANXA1, LTC4S, TSC22D1
Column: 12916_2026_5017_MOESM2_ESM.xlsx-Table_S6-Unnamed_6

Genes (145): MT-ND6, LAT, MT-ND2, PSAP, PTPRCAP, CD3E, SCML4, FCGR3A, CD3D, CFP, HSP90AB1, LYN, DST, PTPN6, CTSS, CD6, MT-ND1, CLEC12A, ITK, KLRB1, SQSTM1, LILRA5, HSPH1, FMNL2, IL7R, SPI1, MPEG1, MT-ND4, MT-CO2, LGMN, MTSS1, FGL2, TYMP, MDM2, TKT, S100A6, GATA3, LCK, MYO1E, KRT18, LYPD2, SERPINA1, TCF7L2, FTL, CDKN1C, CTSB, CTSW, TRAT1, NKG7, SH2D1A, TNFRSF1B, MT-ND4L, DUSP6, LMNA, RASAL2, MARCO, FKBP11, MT-ND5, CD2, ZAP70, HSP90AA1, GZMA, S100A4, MT-CYB, FN1, PLAC8, APOE, CST3, CD96, IL32, VSIR, SPOCK2, KRT19, C1QA, GLUL, SH2D2A, SYNE2, MT-ND3, POU2F2, LCN2, PILRA, CCL5, CSF1R, MAFB, MT-CO1, CFD, HSPB1, LRRC25, CXCR6, FCER1G, CAMK4, ETS1, VSIG4, LBH, C1QC, CD247, C1QB, PBX4, COLEC12, CLDN4, HSPA5, FYN, CD8A, ITM2A, RORA, C3, STXBP2, COTL1, IL2RB, RNASE1, CD24, PRF1, TC2N, GZMK, PYCARD, CD300E, FCN1, LILRB2, TYROBP, CD69, IKZF3, CYBB, MT-CO3, IFITM1, AIF1, GZMH, SKAP1, LST1, HCK, MS4A7, GZMM, MT-ATP6, FGR, CTSL, KLRD1, SLC7A7, PTK2, C1orf162, HSPD1, KRT8, LILRB1, NAAA, CD7, CD3G, GPBAR1
Column: 12916_2026_5017_MOESM2_ESM.xlsx-Table_S6-Unnamed_8

Genes (146): POLB, CD300E, RASD1, MMP14, EREG, PLAC8, DAB2, CXCL3, PLIN2, DUSP6, APOBEC3A, NIBAN3, SOX4, AREG, LDLRAD4, VSIG4, PLP2, SLCO2B1, PPIF, CD81, SLC7A5, S100A9, GZMB, ITGB5, CXCL2, CTSL, APOE, IRF7, SLC7A8, TSPAN4, NLRP3, ITGAX, CLIC3, RHEX, C1QA, LGALS2, RNASE1, TREM2, DERL3, MPEG1, NRP1, APP, SLC2A5, TSPYL2, SERPINB2, TYMP, IL1B, OLR1, PTGDS, SERPINF1, PSAP, THBS1, LILRA4, ITM2C, FCN1, PTCRA, CTSS, TKT, TSPAN13, CLEC4C, CXCR3, IDH1, THBD, COLEC12, ALOX5AP, MS4A4A, PPP1R14B, EPB41L2, NR1H3, MZB1, OLFML2B, CD44, SDC3, APOC1, ABCA1, PMP22, CD14, NRP2, LYZ, JCHAIN, SMPDL3A, CMKLR1, FMNL2, SLC11A1, PLA2G15, MAFB, TPM2, IL3RA, APLP2, SMIM3, MYBL2, CD93, VEGFA, ECM1, LGMN, EGLN3, FRMD4A, C1QC, TCF4, SLC43A2, GPR183, IRF4, SERPINB9, ATP2B1, MITF, KYNU, CYBB, PLAUR, ACSL1, HSP90B1, SEC61B, AIF1, NR3C1, EZR, ATP13A3, FOLR2, GATM, C5AR1, SMPD3, UGCG, PLD4, DSTN, TIMP1, CFD, AP1S2, ACP2, FABP5, CSTA, MAF, VCAN, HMOX1, C1QB, GPNMB, SCD, HBEGF, C12orf75, KCNMA1, GPCPD1, MAP1A, PLTP, LRRC26, HAMP, SCT, CCDC50, TRAF4, CCL20
Column: 12916_2026_5017_MOESM2_ESM.xlsx-Table_S6-Unnamed_9

Paper: PMC13579801 (part 2 of 3)
